Source: Rummagene, which extracts columns of genes from supplementary tables. Genes are given as human symbols even where the study used another organism, and not in the table's order.

Genes (6): BAG6 C6orf47 CLIC1 GPANK1 MSH5 PRB3
Column: ijerph-16-01170.nxml--Sub-Groups
Caption: The children were grouped by their estimated relative body fat content (**Table 1**)  Body fat percentage categories (mean ± SD) and number of boys in the five age groups(Fat% Mean ± SD)G1G2G3G4G5G6G7Total

Paper: PMC6480244
